Gene lists read by software from the paper's tables and supplementary files (Rummagene). Names were converted to human gene symbols, whatever the organism studied; row order is not kept.

Genes (18): ALKBH5, FTO, HNRNPA2B1, IGF2BP1, IGF2BP2, IGF2BP3, METTL14, METTL16, METTL3, RBM15, RBM15B, WTAP, YTHDC1, YTHDC2, YTHDF1, YTHDF2, YTHDF3, ZC3H13
Column: 13402_2022_666_MOESM1_ESM.docx-0-gene
Caption: Supplementary Material 1

Genes (28): AK2, CFD, CHI3L1, CITED4, CLEC11A, COMT, CST3, DOK3, EIF4EBP1, ELANE, FES, HPS1, MEF2D, MLST8, MYO18A, PLD3, PTPN18, RNF187, RNPEPL1, RRM2, RRN3, SLPI, SNRPN, SPN, STAR, STING1, TNS3, TSPO
Column: 13402_2022_666_MOESM1_ESM.docx-1-gene
Caption: Supplementary Material 1

Paper: PMC9187541
